Paper: PMC3840150 (part 2 of 2)
Source: Rummagene, which extracts columns of genes from supplementary tables. Genes are given as human symbols even where the study used another organism, and not in the table's order.

Column: NIHMS498343-supplement-1.xls-Supp_Table_4-Unnamed_8
Caption: cortex (VFC; BA 44,45), hippocampus (HIP), or cerebellum (CER) were retained (82 total samples, **Supplementary Table 11**)
Genes (1198): MTF2, MYO1C, ZNF652, TCF4, TBC1D4, RORA, DMD, SEMA3A, HIPK2, RREB1, PPM1D, MSANTD2, NEUROG2, ZNF777, ATP8B2, BCL7A, MAGEB1, RUFY3, ARL13A, FAT1, EIF2S1, MYLK4, DPF2, CD24, WNT7A, TAOK1, XKR4, PTPRT, ASAP1, MMP16, SLC43A2, ATP8A1, CTNNB1, ZNF217, BRIP1, YTHDC1, PPIH, FIGN, STAU2, SNX9, ZNF711, KIF1B, PPARGC1B, STIL, HS3ST3B1, RAB11A, SPAG9, GPCPD1, GNAO1, CTBP1, KCNQ3, CYYR1, MED13, VWDE, NCOA3, FOXO3, CHM, TENM4, PYROXD1, RBMS3, METAP2, KCNA2, PCF11, YME1L1, PHF3, ANTXR1, NETO1, CCDC178, CLASP2, KAT6B, MCCC2, MAPK1IP1L, LURAP1L, COG3, LBR, TENT4B, NXT2, GCOM1, PHLDB2, UBE2G1, REEP3, FBXO33, TM9SF3, COX18, UGP2, PDSS2, SLC24A4, SWT1, SMARCA4, FOXP2, CAPN6, ABCC8, TUSC3, UBE3A, WNK3, WAC, ARHGAP33, GPR180, TSHZ1, ATP11C, GXYLT1, NEK7, ACKR5, ADAM11, THRB, KCNH8, CEP128, MARK1, BCL2L11, SUZ12, DCP2, SCAF8, PLCB1, AR, HMGN3, LRRTM4, RFX4, NUP58, TRAM2, CPEB4, USF3, PRDM16, TAF9B, IPO7, EXOC8, STK40, ESRRG, SRSF10, APLF, RELL2, APC, IRF2, GOT2, NFASC, LPP, PHACTR2, FAM117B, REEP5, COX6C, DPP8, BCL11B, ELOVL2, ABHD13, CHFR, EFHC2, MAEA, HNF4G, KLHL15, SLC38A2, CDK6, UVRAG, AHCYL1, RIMS2, PGR, STXBP5L, ZBTB7B, LONRF1, RUNX3, GNL1, SENP1, SMAD2, HIPK1, ADAMTS5, LPCAT3, NCKAP5, NRP2, CLIC6, IGDCC3, ABI3BP, TTK, C6orf62, CLDN22, FOXK2, RAD1, NRK, FBXO22, CBFA2T3, TMSB15B, ABHD5, CISD1, RAB11B, TNFAIP1, WIPF1, VPS37A, ANKS1A, KCNMB2, RAPGEF5, RFC1, ZBTB2, CEP57, RNF150, BAIAP2L1, CPSF6, PURA, ATP6V0A2, ARHGEF10, PTPN2, KDM5A, RGS17, ETV6, DOCK5, SP3, SRGAP1, FBXO40, SEMA6A, GARRE1, SOD3, PPP2CA, PRMT5, RBFOX1, LMTK2, ZEB1, OSBPL3, TBC1D1, KMT2E, TNKS2, UBL3, YWHAB, MPRIP, AKT2, MYO10, HMGB1, QSER1, NFIB, HMOX1, NFIX, RIMKLA, ALDH1A2, UBE2E1, CDKAL1, FMN1, SERP1, IPMK, SLC20A2, MTF1, C1orf21, CEBPA, SMAD7, PHF6, SFPQ, STEAP2, MEF2A, PDHA1, KIAA1671, FXR1, CD6, ARHGAP44, SLC2A13, KLHL3, WSB1, ST18, EIF2S3, DCLK1, UBE2V2, MAPK14, MED1, HLF, PER3, LCP2, NXPH4, NCOA2, SOS1, FBN2, CPNE8, CKAP4, JAK2, MIER3, SLC7A14, ELAPOR2, APPBP2, GABARAP, PABPC4L, INTS2, RBBP6, CLDN12, GSE1, MSRB3, IKZF2, TMEM87B, RRN3, ITSN1, CACNA1D, MAGI2, EPHA7, DAZAP2, BMP7, NAA25, E2F7, TCTN1, RHOBTB1, RBM7, FBXO8, EIF4E, FRMD6, LRRTM3, TXNDC5, SLC12A2, DACT1, GUCD1, MXD1, TDG, SS18, MATR3, TERF1, FAXC, SUSD6, GRHL1, KLHL29, CILK1, ASXL3, ZHX3, RNF139, PTN, ZMYM2, ZBTB44, ZNF385D, PTBP1, FAM91A1, ADAMTS6, RWDD4, TCEANC2, FCHO2, SLC16A6, SMC3, BMP10, PDCD6IP, BLCAP, SCN1A, DNAJB5, DAB2IP, PCSK2, DCDC2, FKBP9, CREBL2, PRELP, TET3, RAPGEF6, ZNF385A, MAPK10, B3GAT1, SLC35B4, PAM, VMA21, GABPB1, MGAT4A, EN2, ZFYVE28, CRY2, NADK2, GORASP2, GPX8, GALNT1, PGRMC2, DLGAP1, SPOPL, GRM5, CUX2, ESRRA, BTAF1, SST, RICTOR, BAZ2A, CALB1, TRAPPC14, TMEM132B, AHCYL2, ATP1B1, NATD1, PTPRJ, ACOT12, TBC1D25, MIER1, SMG6, GLS2, FZD4, BCL11A, THBS1, TNRC6B, PHF13, PTPRD, NPAT, SLC35D1, CADM2, IGF2BP2, PLEKHA5, DACH2, PLPP3, RBM41, TACC2, UNC93B1, ARGLU1, TRIOBP, STK3, SASH1, ITCH, SRRM2, PARD3B, LAPTM4B, KDM7A, ZMYND11, CA7, DMRT2, STK38, DNAJC25, ZC3H4, LIN28B, KDM4A, ANKRD33B, SLC7A11, ASH1L, COL4A4, SCHIP1, RASSF8, NECAB3, SLC6A6, DNAJC5, SSPN, AGFG1, SMPD3, RGS4, ARID4B, MSR1, NPAS2, MBNL2, ATG5, C20orf202, NIPAL3, ADCY3, EHBP1L1, BIRC3, NEO1, HTT, EPS8, C21orf91, CREB1, PLEKHM3, DNAJB9, HYCC2, CACNA1B, STT3A, EGR3, ZNF362, ZZZ3, TAB3, VPS39, DENND1B, ZNF805, CNP, SAMD5, PLK2, MCOLN3, LCORL, GPR83, ZNF423, PALM2AKAP2, NDFIP1, CORO2A, JAM3, STRBP, BAZ1A, DGKI, SAT2, SCN3A, UNC13C, BAHD1, ATP10D, ASB8, RBSN, GOLGB1, RAB9A, TMEM106B, OLFM3, ATRX, DENND5B, RTKN2, FOXM1, EGR2, MECOM, DLD, CACNB2, PRPF38B, ANKRD28, TMEM178A, FZD2, PRDM6, ATP8B1, KIF3C, PXMP4, PRDM12, TSHZ2, SH3PXD2A, RBM27, ZBTB21, GRIK2, GATAD2B, PLS1, ERI1, MBD6, RAVER2, SERF2, ANTXR2, GABRE, ZNF516, AMER2, AKAIN1, ZNF804A, DEPDC1, MOSMO, SOX11, ATP6V1A, KRIT1, PPP4R3A, MSI1, CLTC, ACVR1, NFIA, PRKAA1, KATNBL1, KRAS, H2AJ, THUMPD1, CDC50A, EDA, TNRC6A, NR3C1, ZFP36L2, KLF15, SLC44A1, MCL1, SIRT1, FRMD4A, PGM3, TBC1D15, PEX13, HOXD9, PDCD6, SLITRK4, NRG2, UACA, MARCKS, SBK1, SF3B1, CISD2, SMOC1, NOVA1, PRKAR2B, PIP4P2, SV2A, UBE3C, ALG10B, CSNK1G3, SGCD, ITPR2, AHDC1, REPS2, ZDHHC18, CHMP5, ZNF770, FGD4, CSRNP3, CTTNBP2NL, TANC2, NEUROD1, FAM114A1, NFYB, DENND10, ETF1, SLC6A1, CUX1, SLC25A5, GNAI3, PTGFRN, LMO7, TFAP2C, DACH1, MEX3C, YAF2, HELZ, EEA1, KCNJ12, CCR9, GPM6A, GPR137B, ACOX1, SENP7, ST8SIA4, PIGF, ZDHHC3, SLC35A2, EIF2AK3, HNRNPA3, HNRNPDL, RABL3, SPAM1, SORCS1, RANBP10, RNASEH1, FUT9, NFAT5, M1AP, CEP97, PHTF2, DNAJC27, LRP12, EPB41L5, PDE4D, CYB5R4, PAFAH1B2, CSK, TOB2, SLC39A10, LOXL4, ASPH, MEGF9, PLD1, ARK2C, SLC30A4, IGFBP5, RLIM, CCNG2, YTHDF3, RANBP2, RTF1, GRIP1, HLTF, CHKA, TSN, HNRNPUL2, PRR15, FBXO45, MINDY3, RUNX1T1, RASL11B, SLC50A1, ADAM12, NEUROD4, RER1, PCDH11Y, ZNF704, FHDC1, ABCC9, STYX, CTPS2, CDK12, ZNF641, AGL, PSD3, HTR2C, WWC3, SLAIN2, ZBTB5, NEUROG1, ETS1, NLGN4X, RCE1, HOOK1, GPBP1, EZR, ATXN1, ACVR1C, SLC35A1, AUTS2, FMNL2, WDR1, DGKG, CCNT2, SPATS2, PRKCE, GOLPH3L, NSFL1C, CHORDC1, MMGT1, AP1S1, HS6ST3, CSNK2A2, DLX2, UBN2, CTSF, DTNA, KIF21B, CPD, ZNF148, MXRA7, ACTN4, STRN3, RPGRIP1L, SEC62, ETV1, CEP19, WASHC4, FBXL20, OLIG2, RTN3, MBNL1, PRADC1, ELAVL2, RALY, NUCKS1, NCK1, ERBB4, CACFD1, UBE2H, HERPUD2, CHD5, ULK2, CNTN3, METAP1, SLC12A1, PRELID3B, GSK3B, KLF12, IP6K1, ZDHHC23, MEX3B, SHISAL1, NUDCD1, KCNAB1, OXR1, APLP2, NSG1, MITF, SIK1, KHDC4, LHX6, ATP2B1, SLAIN1, RBMS2, RASGRP3, ADGRG1, ZDHHC20, DPYSL3, ONECUT2, UBN1, ERG, CRBN, NIPBL, ARHGEF40, AP2B1, SEZ6L2, RAB4A, SPRY3, LEPROT, EGLN3, GATA4, ABLIM1, ICE2, FAM131B, MORF4L2, HLA-DQA1, AZIN1, UQCC6, DYNC1I1, ZC3H6, RNF11, RSKR, ARHGEF18, PRICKLE1, MBNL3, TES, PPP1R2, SMC6, DMRT3, CTNND1, ZNF23, TADA2B, AFAP1L2, ACVR2B, GTPBP10, ZBTB8B, SANBR, CSE1L, TCF12, ELAVL3, PDLIM3, URB2, SEMA4D, CDC37L1, ABHD2, RBM47, ANKRD12, DIAPH1, ZNF326, AHR, SPPL3, CREBBP, BLOC1S5, APPL2, EWSR1, SCD, RBBP4, SNTB2, SSR2, GNRHR, USP54, SEH1L, KLHL6, DIXDC1, MTDH, ENAH, CLIP3, MBTPS2, XRN1, YBX1, MARCKSL1, SENP5, MAPKAPK2, HR, RBM42, ZNF697, SLC1A5, PGAP1, GLIS2, KPNA4, CEBPG, BICD2, COL5A1, ANO3, WIF1, INSYN2A, ABL2, UBE2D3, COPS5, LAMA4, AP3S1, SCN9A, ZFHX4, CHP2, AFF3, ELAVL1, LRP8, TMEM218, DYRK1A, RAB3IP, HOXA1, CUL4A, HMGCLL1, ZSWIM5, CHD9, DDX3X, JKAMP, XPO4, TSHZ3, RPS6KA3, NAA15, UNC5B, AXIN2, NABP1, FRA10AC1, ANKFY1, UCK2, WBP1L, RUNX2, CEMIP2, CBX3, NSUN5, KCTD9, PLXNA2, RIMBP2, SSX2IP, PCNX1, RAPGEF4, SEC22B, CDYL, ETNK1, ZFP36L1, MAF, CCNJ, EIF4G2, UBE2W, NUBPL, PLAA, BMPR2, SPOCK1, ACAP2, ANLN, EPC2, HOXB8, ADAMTS9, RXRA, GATC, VAV2, NDFIP2, TTPAL, FNBP1L, VANGL2, FBXO21, MSL3, RARB, MIEF1, QKI, C11orf87, SLC1A2, IFT20, NEXN, CGGBP1, HMGB2, ABHD6, LLGL2, LUC7L3, PRR3, SLMAP, PCGF5, GALNT2, TOP1, MAP3K5, ACSL6, VTA1, ZBTB10, ABAT, TMEM229B, PRR16, RCC2, CTNND2, KIT, HIVEP3, LIMA1, CHN2, TMEM33, KANK4, NKAPD1, VSX2, IL17A, TTC9, SELENOI, RGS7BP, TMX1, MAPK1, USH2A, ACSL4, DYNC1LI1, ARHGAP42, SLC6A8, RAB1A, LRRC4, PDP2, CCNYL1, TMPRSS2, SERBP1, KPNA6, HKDC1, ADAMTSL1, ZDHHC5, MICU3, ATP1B4, RSBN1, UQCRB, ERLIN2, GRID1, FAT3, FZD5, EBF1, SLC30A7, SLC25A3, STK38L, PRDM1, FZD3, RNF169, PHF20, YIPF6, FGFR2, HMGB3, TBL1XR1, FAM53C, ELOVL5, XIAP, SAMD12, ADSS2, FHIP2A, VCPIP1, OTUD7B, PEX5, TGFBR2, AP1S3, DR1, NAP1L1, SVEP1, SGCG, GYPA, SH3BGRL2, FSTL1, SLC17A4, GPRASP1, SHISA9, PPP1R9A, CHRDL1, PIAS2, TDRD7, HACD3, ATG7, CREB5, GALK2, TAF7L, NEDD4L, CASK, JARID2, MBOAT2, TLX2, LMBR1L, DSEL, SNX30, SOCS6, TJP1, DFFB, TMEM161B, SEC23IP, EME1, VANGL1, RILPL1, TMX4, LPAR1, HIF1A, NFYA, FOXG1, CDH2, FAM120A, MAP3K20, TMIGD1, POU2F1, ELAVL4, CRLS1, MPP1, ZBTB41, POU2F2, PPARGC1A, MAP3K1, ARX, ELMOD2, TPD52L2, DIPK2A, STX12, FOXO1, CAMTA1, ZNF654, TTC28, CELF2, EMP2, COQ10B, STK36, PTP4A1, LRRTM2, ZFHX3, ARHGAP5, AGPS, HIC1, FECH, CNST, REV1, AGBL3, P2RX7, SMU1, SLC16A1, TBCE, CRISPLD1, ANK3, NCOA7, ZBTB7A, PRKD3, GPR84, UNC5D, GBP3, SNRK, CUL5, SENP2, SSR1, CADPS2, MNT, SOWAHC, TENT4A, NLK, USP27X, TFRC, USP30, RELL1, SORL1, EPHA5, SGTB, RGS6, GFRA1, SH3BP4, GIPC3, ACER3, NEUROD2, ITFG2, KDM5B, PPP4R3B, ESRP1, EHD1, SLC46A3, TXLNG, NPTN, RPRD2, SHROOM2, SRSF2, SKIL, BTN3A2, BAG4, HAPSTR1, LIMCH1, SESTD1, DYRK2, CLK4, VPS53, BOD1L1, CREBZF, BEND4, LY75, TMTC4, TMPO, SCAI, EHMT1, PARD6B, QTRT2, OLFML2B, TMF1, STXBP3, ELK1, DIP2C, GCLC, RAB22A, IMPACT, ROBO2, LRRC59, MTA2, FGF9, CALU, INSIG2, PDIA3, IGSF3, RNF138, PSIP1, AQP4, PAXBP1, VASH2, DLX5, MRE11, CLIC4, ATP11B, DLGAP4, SULF1, NBR1, TULP4, AAK1, GLIS3, KRT20, PHLDA1, ADGRB3, ASAP2, FAM168B, HEXIM1, RBM20, LRP6, PARP8, IFT56, ZNF710, ZCCHC2, MED14, FBXW2, OTULINL, ZNF449, ZBTB43, SH3TC2, NF1, DCUN1D4, TSNAX, DAG1, ZNF45, LCOR, LYRM7, HNRNPA2B1, NWD2, ARID1A, PAPOLG, HEY2, MTMR4, MED27, BCL2L1, GCA, PHC1, YWHAE, ARMC5, TMED5, EDIL3, SNX25, CDKN2AIP, WASF3, AGO1, DPYSL5, VSNL1, PTCHD1, GPR85, AKAP13, PPP1CC, ESCO1, YWHAG, FOXA2, SYNCRIP, NAP1L2, SUSD3

Column: NIHMS498343-supplement-1.xls-Supp_Table_4-Unnamed_10
Caption: cortex (VFC; BA 44,45), hippocampus (HIP), or cerebellum (CER) were retained (82 total samples, **Supplementary Table 11**)
Genes (2450): RBM20, MGA, RAD21, CALU, MAP3K1, ATP8B1, DLG2, AFF2, PTGS2, RASD2, RPS27L, ARID1A, USP47, PDE1B, SLC7A5, BEAN1, ZEB1, MICU3, ALG13, DLG5, ERICH3, CCDC186, NCOA1, ID1, GYPA, SPRED1, VPS13D, LPP, ZNF410, VCF1, LHX1, ABCD3, SFMBT2, GALNT16, EIF3A, SLC5A3, EMP2, HAPLN1, LMO4, FAM20C, HMGN4, SVEP1, UTP15, WNT10B, LGSN, DCAF6, SRPK2, PIP5K1C, TBC1D4, DCAF10, ATG2B, ZNF287, OLA1, ABHD17B, MRRF, PPFIA2, HNRNPA3, MTMR6, MINPP1, RP2, REEP4, ERAP1, DHX35, TMEM168, MFHAS1, PDIA4, TOMM40L, DCC, ZSCAN29, USP9X, ARHGEF40, SGK3, SAR1B, ZC3H7B, EPO, PI4K2A, RAB12, ACADSB, AKAP5, PLCB1, FAM184A, SAMD12, STK40, HOXA9, ERLIN2, POLR2J3, CRELD1, UBR1, NOG, HOXB6, RCAN2, MARCKSL1, GRAMD4, FNIP1, ZFAND3, SUDS3, PRRC1, NPL, ILDR2, SLC12A2, KCNA1, PAFAH1B1, TMEM248, CREB5, LARP4, MTF1, TIMP3, SLC2A1, GPATCH8, LMAN1, CCDC25, DCP2, DKK2, NEK7, CTSA, SULF1, SNX27, CSNK2A2, CDH17, AQP11, RHPN2, NIPAL3, SYNCRIP, PCYT1B, SETD7, MYO6, HIPK1, CRLF3, ZBTB44, CSNK1D, PTAR1, AFTPH, UNC13C, C2CD2, PTPRD, CHST1, CAV3, SYNPO2, PPCS, PTPN11, RAPGEF2, PRPF38A, PEG3, SLC35C1, UBE2H, PAM, ELL2, DRAM2, FOXR2, GBF1, SLAIN2, ORC4, DUS2, RORA, ABHD2, TMEM106B, TRIB2, HAS3, UCK2, SERPINB8, FAM222B, SCCPDH, ARRB1, GMEB2, EPB41, ADRB1, TIPRL, FRMD4B, PIK3R1, MSANTD3-TMEFF1, EIF4B, CRTC3, ARF6, PRDM13, NAB1, PANK3, SLC30A7, GCLC, IL16, TNRC6B, VAV3, CEP350, DRD2, GRAMD2B, CSRNP1, DNAJC21, FAM135B, FAM76A, ADD3, NFIX, BCKDHB, KMT2C, CALN1, PLAA, GCA, SLC25A16, YWHAQ, ADCY1, TAGAP, PBX2, CSMD3, RPGR, NRG2, KAT2B, UBE2E1, MAPKAP1, HMG20A, ZIC5, KLF13, TFAP2A, AMOTL1, AZIN1, ATXN7, ENPEP, LAMP2, TAP2, ESRP1, AFF3, ATP2A2, ADAMTS6, ZNF385A, MACIR, PRRG4, KCNIP4, RND3, DR1, ACSL3, PCOLCE2, MEMO1, ATP1A2, NAV1, SRI, TGFBR3, ELAVL2, NLK, PCMTD1, LRRC4B, PLAG1, EHD2, SLITRK2, USP46, PTPRF, MEX3A, MAPK6, RESF1, USP45, PGAP1, RGS7BP, PCDH11Y, SLC4A4, HOXC8, TBL1XR1, ALPK3, ELAPOR2, SMCHD1, SYNJ1, SYNJ2BP, PCDH10, VASH1, MBNL1, RPRD1B, GADD45A, GRB10, FAM110B, SLC13A2, ZFC3H1, GLUL, NMT2, SRPRA, IPO7, STK32B, ATP2B2, GLRA2, SCN1B, CD200, CWC15, RGS19, HS6ST3, MAGI2, ABCC4, RAP1A, MINDY2, WSCD1, STARD13, DNAJB14, NDST3, NFIB, NIPA1, COG6, FUT4, TTN, UNC5C, CXADR, ELF5, NBN, CAND1, TMCC1, BCL2L13, KPNA2, SREK1IP1, KLRG1, PLEKHH1, PHKA2, CNEP1R1, RARG, ZFYVE28, BLOC1S2, ACTC1, METAP1, PRKCD, PI4K2B, MTX2, FAXC, TCF12, PLS3, NHS, PABPC1L2A, ZNF704, FZD8, MYO5A, UGP2, NFS1, SAMTOR, HHIP, TSPAN14, CDC25A, NOTCH1, ZCCHC14, LDAH, HBS1L, KIF5A, EYA3, NBR1, VAPA, CASKIN1, TSHZ3, SMARCD1, MAP7, TMEM39A, NOX4, CDH11, GNPNAT1, HOXA5, SSX2IP, WDR17, REV3L, TRIM71, CBLN4, CALB2, ALCAM, MAP2K4, WDR82, MOSMO, SLTM, TENT4A, ZNF532, TEX2, TDP2, STXBP1, CELF2, AHCYL2, FMR1, RAPGEF6, GLYR1, ARAP2, NTN4, CERS2, MAP4, AP3M1, STC1, SLC25A44, DYRK2, LIPA, IL22, ZC2HC1A, SH3PXD2A, NRF1, ETV5, RASGRF1, NAA30, OLIG3, SHISA6, DGKG, UBE2Q1, GOSR1, FHL1, TMTC1, FBN1, FMN1, TRIB1, ALAD, RHOQ, IGSF5, YES1, ADCY3, CDKN1C, ARHGEF3, MLLT3, OTX2, NFIA, RNF2, PAFAH1B2, KLF8, NSMF, DIO1, FUT8, PPP1R10, LIN28B, DBF4, KIAA1549, FABP2, ADAMTS18, MOSPD1, YAF2, SNX10, UTP25, RSBN1L, NUAK1, LMBR1, SGMS2, ACVR2B, IKZF4, PIK3C2B, RMND5A, MTFMT, CTNS, UBE2QL1, CYRIB, INPP5A, PTBP1, PMP2, ZDHHC3, MTMR9, SH2B3, PLEKHG3, SUSD3, FAM234A, RBM7, COL17A1, OBI1, PANX1, SCN2B, ITPR1, SPCS3, SGK1, KCNIP2, EZR, TSNAX, CHMP4B, PSME4, TNRC6A, FBXW4, PTEN, ANKIB1, ACVR2A, SBNO1, PIF1, FOXK1, MIGA1, POFUT2, TENT4B, TMEM87A, GREM1, AIFM2, ABCC5, PHRF1, WNT1, C1GALT1, FBXL19, DEPDC1, MYLIP, RSU1, SLC25A26, MGAT4A, ZFP1, USF3, GPBP1L1, TNPO1, GLRX5, E2F4, GOLM1, TMEM120B, EVI5, MAP3K7, MID1IP1, ITM2B, ADGRL1, AEBP2, SIRAL1, MON2, BBOF1, ZBTB12, EPHA4, ANKRD13C, AGFG1, SYT10, ZNF24, CDC27, AGO2, GPR158, SGK2, UHMK1, ATRN, UBR3, TUT4, EIF5, SEMA3A, COL11A1, HDAC4, PHLPP2, RER1, YWHAZ, KDM3B, RALGPS2, TXLNA, SLC12A5, FAT1, ATP2B4, KATNBL1, SLC71A2, ROCK1, MFN1, FBXL17, ANP32E, GZF1, CNR1, BICRAL, MMP13, LYRM2, HOXB2, FAABTP, TSLIG3B, ZFYVE21, TAF4, DDI1, TPM3, WDFY4, TMEM161A, FAM117A, NETO1, LDLR, COL10A1, TOGARAM1, RIT1, ELL, PHC3, PTGER4, ASB7, LIN7C, ARL8B, DUSP10, PRKCB, RALGAPB, GRHL3, VAPB, GTPBP2, NPAT, MIA3, LRRC2, PTPN13, YWHAB, FFAR2, MEIS2, ERCC4, NUP153, EPHA5, IGFBP4, AGO4, KCNC4, SASH3, MAPK1IP1L, GEMIN5, SLC39A9, GABRA4, DDX3X, TMEM65, GRAMD1A, MAFG, GSK3B, FBN2, DSEL, ITCH, ZBTB18, SLC38A2, UBR5, SCAMP4, SASS6, ADAM9, RGS3, SHISAL1, EBF1, GAS6, TWF1, ELFN2, DCAF7, ANO6, ACTMAP, GPD1L, SMURF1, STEAP2, ERBB4, ACKR3, ASPNAT, TRIO, MAML1, CGGBP1, STRBP, KLHL27, EMILIN3, RNF38, CAPRIN1, SRCAP, RCC1, RDH10, ALG2, ZBED4, ATXN1, IMPACT, VGF, MAP3K9, CREBRF, CLEC16A, WNT9B, SLC7A6, CNN3, FAM135A, CACNB2, TLX1, BEND4, DUS1L, ATG9A, FZD5, ZNF652, EPS15, TNFSF15, LDB3, PTPRG, WASL, PAPOLG, PLCXD3, PALM3, EOGT, LCORL, PAX3, RAB5A, PTPN14, CDH13, NAP1L5, PHAX, DENND4C, ADGRB3, PDE3B, ABCA1, TTC39C, H2AZ2, AMER1, TMEM63B, PGP, POLR3G, NACC2, SGCZ, DLX6, MYO1B, SIN3A, SMU1, XKR6, CCT3, GNS, ERGIC2, ADARB1, CNIH2, CMTM4, PIK3IP1, ITSN2, UTS2B, CDH6, CTCF, ACSL4, CDK19, SUN1, TLCD5, SETD5, WDR47, GEMIN8, SLC25A15, HPSE2, USP44, CTTNBP2, PUS10, CCDC6, LHFPL2, SLC46A3, N4BP1, WNK1, ZSWIM6, SPAST, VGLL3, OTUD6B, STMN2, CPB2, DIPK2A, ACBD5, CCDC126, N4BP2, HEG1, MAP3K4, FOSL2, DLG4, ING3, GIGYF2, USP25, PIGA, NAP1L1, COL4A1, MAP2, UBL3, ETV6, RAB7A, MBOAT4, INTU, PUM2, KLHL14, HNRNPU, ZC3H12C, CCP110, CABP7, SLC25A53, TP53INP2, G3BP2, ITGA9, HMGA2, NAIF1, SLX4, NCAN, RIC1, PRELID3B, RPP14, ATL2, RAP2B, ATP10D, SMAD7, DCBLD2, ZNF624, NF1, KLF12, RHBDD1, PARVA, TTPAL, CFAP44, CNIH1, ARHGAP42, EVA1A, ERC2, DYNLL2, UTP14C, NAPEPLD, SDCBP, NAMPT, SMAD1, RNF145, DNAJC30, ZMAT3, SOS2, ERO1A, C11orf87, DDAH1, TTC14, BHLHE22, OXSR1, TSPYL4, ARPP21, DUSP5, DLC1, FBXO28, SMAD3, PTP4A1, MAGED1, MC2R, SIX1, GNL1, CDK2AP1, ZBTB33, FNDC3A, CEMIP, ATXN1L, CHD9, WDR44, KLHL6, FBXO41, FOXP2, PRNP, TMEM170B, PPTC7, CPEB3, RGS17, SECISBP2L, PPP2CA, SCN2A, EHF, TOR2A, BDP1, BHLHE41, SNAPC3, APLN, KMT5A, GPR52, CSNK1G1, TOP1, DSTYK, TBC1D30, SLC6A6, TUB, GK5, BMP6, GPM6A, DAG1, ATP8A1, ZNF608, FGF13, ARL5A, ZBTB43, ZNF462, AMOT, ARID4A, TPD52, RBM12, C6orf62, ANKRD42, FRAS1, ERBIN, PAX9, NAA16, BIVM, TNFAIP3, SLC33A1, DNAJB9, LYSMD3, FBXL20, ANKRD12, RASSF3, PLEKHA7, RABL3, FLI1, SLC16A2, HECTD4, RBSN, PAK5, EFCAB14, PGRMC1, ROBO2, BAK1, KLHL28, ANK1, UQCRB, FZD1, NPHP3, BICD2, PHF3, MYT1, MMP24, STK35, CCT2, CDYL, ONECUT2, KCTD12, SLC71A1, TCEANC2, KCNJ2, RANBP9, MBD1, SENP7, TOMM70, UBE2V2, ATXN7L3B, P3H2, STARD3NL, LRP6, TMEM52B, LRATD2, SLC7A1, KPNA3, ZBTB34, NEUROD1, ULK1, KLF4, PCSK2, ICE2, TANC1, SRGAP1, BTF3L4, NAV3, NUDT11, ZSCAN12, SIKE1, ZNF280C, EGLN1, ABHD3, DIP2C, RNASEL, PKDCC, MYNN, TREML2, SKIDA1, HOOK3, OTUD4, SLC35A4, SARM1, CSRNP3, ZFHX3, ZDHHC20, COMMD8, NOVA1, TRIQK, CREB1, MORC3, TRA2B, SMIM12, FZD4, E2F2, SMAD4, TSPOAP1, RCHY1, TDG, ANKRD33B, SACM1L, PCK1, SREBF1, BAZ1A, WDFY3, CACNA1A, LNX2, RPS6KA6, WDR26, NUDT4, C5orf24, RAB3D, KCNN3, TNFSF4, ZRANB2, RAB3GAP2, MOGS, CYB5R4, FBXO33, ROBO1, CXCL6, VEZF1, WDR37, KCNK1, ARHGAP24, USP13, PSTPIP2, MOBP, USP2, COG3, ADAMTSL1, GMFB, TENM2, CAMSAP1, MRO, ACER2, LCOR, TLK2, ADAMTSL3, KLHL29, KANSL1, RTF1, XPO4, SHTN1, OAF, ATF2, GAS7, MIER3, MFAP3, DEPDC1B, SIRT5, ARHGAP5, ARMC1, FAM199X, LMOD1, SNCA, CAPZB, NCAM2, NSF, ATG12, ZBTB20, BAHD1, SUPT16H, AKAP12, HAPSTR1, SYT9, ASAP3, CCSAP, SHOX, AGPAT5, ST8SIA3, EFNB3, ITGA11, KAT6B, KALRN, MAT2A, RBM46, ATXN7L1, RYBP, CLCN6, C8orf44-SGK3, FOXN3, YTHDF2, SLC6A8, CREBZF, TTC13, LYZ, GXYLT1, SEC24D, PLOD2, GLRA1, KCTD15, ZBTB5, C1orf21, UBXN10, CACNA1I, AP3S1, ZNF286A, KATNIP, CALB1, LRCH2, ABCB7, POLR3D, PPP1R12A, OTUD3, HOMER1, TAOK3, DMXL2, CCNJL, KCNA6, F2RL1, CTLA4, EIF4E3, STX6, GID4, ZYG11B, ITPK1, TMF1, CHFR, TNFAIP8L2-SCNM1, B4GALT5, SLC38A1, PPP1R8, OAZ2, GGT7, SKP1, IGSF9, CSNK1G3, POLK, PLEKHA1, KLHL5, TMEM9B, KHDRBS3, SPTLC3, TRAK2, MMD, NPEPL1, RASAL2, BSDC1, HDGF, C1orf174, CDK12, MFSD11, TMX1, CECR2, NPTX1, NID1, KLF5, PWWP3B, DIPK1A, NPTX2, SYN2, GATA2, DUSP4, RBM12B, TPPP, PRKCQ, PDK3, TIGD3, ANKRD11, CPED1, CPEB4, FGF9, RAB8B, JAK2, ST8SIA1, ZNF436, PRRC2B, ADAMTS17, DENND10, ARK2N, CDH5, MBNL3, FGA, PIP4K2A, PRICKLE2, GSE1, SOX4, EPC2, LARP1, FGF5, EXOC5, CACNA1C, TMEM132B, IER5, RAB15, WDR33, HDHD2, HRH3, RTL10, TFDP2, ANXA4, FLRT2, INO80D, SOX9, ACVR1, PPP1CC, DMRT3, BNC1, ATRX, PPARGC1A, TSHZ2, PCTP, PLEKHF2, RHOBTB2, DIO2, VAMP7, IQCJ, GPR85, CDK17, CDH2, ALG9, TENM1, KIAA1143, ASIC1, FOS, FXR1, ITGB8, PKIA, RAB22A, HOXB8, GJB7, ELK1, NFATC1, KCNA7, OGFOD1, NPTN, FAM170B, VBP1, ILRUN, EPAS1, ZFP30, PITPNC1, ACOX1, RUNX1T1, ANKRD17, TSPAN5, NUP50, FMO2, ITGA6, DMXL1, BLTP1, SCN3A, KCNT2, CSRP2, EMP1, ZFHX4, SOCS7, IL1R1, OSBPL9, SIDT2, ZKSCAN8, PATJ, ATP11C, NEMP1, EIF4G2, SASH1, PIKFYVE, CIPC, KIAA0232, USP15, ZZZ3, UBAP2L, RAG1, PLEKHB2, FGFR1OP2, ARHGAP26, CIC, HOXA3, MTMR1, NR3C2, PHF14, APP, FAM78A, STAT5B, SH3BP5L, ST18, CNOT6L, FA2H, CCDC88A, FPGT, ADCYAP1, MEOX2, FKBP4, ZNF516, KPNA1, WWC3, CPSF2, LRP12, SMNDC1, EPB41L5, FZD6, PCNX1, OCLN, TOMM34, TAFA1, DUSP7, NUS1, ATMIN, SYVN1, ELOVL6, DLGAP2, TMEM255A, LRCH1, MTURN, RIPPLY3, PAQR9, FGD1, MAPK10, SLC30A8, SIAH3, TARDBP, PROK2, IER3IP1, DNAJB1, KIT, CKS2, ARID3B, MYT1L, NRARP, RNF185, CDH1, ZNF217, TM4SF18, PHLDA1, PERP, GAPVD1, PPAT, ETV1, CPEB2, ERBB3, ZNF746, PPP1R16B, IKZF2, PIP4K2C, MBOAT2, SOX11, ARID4B, MREG, LATS2, ARSJ, RBAK, EDEM3, NRN1, MCL1, ZNF618, NT5DC1, PSD3, GPR65, USP48, LMLN, ARHGAP29, PPARGC1B, QKI, PDZK1, LXN, JAG1, GJA1, MMP15, LANCL2, SENP1, TSC1, VASP, PKNOX2, TM9SF3, DNAJC27, MEIS1, ESCO1, LRRC31, SP4, CACNB4, CLINT1, HOXD3, STAG2, TCF20, SLC16A6, TMEM184C, FBXW11, TAF5, DDX52, SLC7A11, KLHDC10, PAG1, JOSD1, EED, FEZ2, PLEKHG1, E2F3, MAPKAPK2, LSM12, EPM2AIP1, DCAF12, CEBPD, ZFYVE26, RFXANK, MAP1B, BBX, MEX3C, SOCS5, FBXW7, GAREM1, BTBD3, TIAM2, TMED10, SINHCAF, MRTFB, ZFP36L2, FOXP1, RCN2, AK3, MCTS1, STRIP1, TET1, LRRN1, MAP3K20, C1orf52, MYCBP2, CTDSPL, PELI2, PODXL, PFKFB2, OTULIN, HSF5, FJX1, TMOD2, PPP2R5E, DNAL1, SLC2A13, NLN, CXCL5, VPS52, PARP1, KCNK10, MAPK8IP3, PPP4R3B, ATPAF1, GRIA3, GPR180, PDE4D, DLG3, CXCL14, TEX15, ZNF792, PCMT1, ADAMTS5, PRKCA, RELCH, TFRC, ZIC3, SPRY3, FRS2, PAIP2, NHLRC1, EYA1, UGGT1, DDX5, ZNF384, GABBR2, LARP4B, GPCPD1, NEFH, ZDHHC17, TMPRSS13, NDFIP1, STAC, ZNFX1, SERBP1, NOL4L, CABP5, ATAD2B, CCNC, AP1AR, ZNF200, PCSK1, MBNL2, PKD2, PPP4R3A, TMEM43, TUFT1, SLC27A4, ZNF684, RCN1, PRKCE, NR2F2, COL2A1, UPF1, PALM, ENPP1, DYNLT1, EDNRA, RASSF8, RBMS1, IDH1, PC, ITGA5, PTPDC1, BAP1, FAT3, DENND6A, LHX6, TAB3, RMI2, NUFIP2, HAVCR2, LMTK2, TBC1D15, ZFYVE9, ZNF473, NR2C2, CHRM5, HNF1B, COQ9, LBR, E2F7, LRP2, SIK1, SEL1L3, ARHGAP21, MAN1A1, CD3G, UBE2R2, ARFIP1, WDTC1, CHST12, C4orf46, EPPIN, INTS2, DSC2, PRKACA, IFITM10, CDK5R1, KLHL15, STRN3, RSBN1, MTM1, AHCYL1, CCNY, JPH3, TEF, CASP8AP2, GNA13, SESN3, DOCK4, MFSD6, MCFD2, SEC62, INHBB, CGN, SEMA4D, PPP3R1, STYK1, EHD3, DNAJB12, TLCD4, ADAT1, ADRA2A, RIC8B, WAPL, MYH10, SRSF1, PEAK1, TACC2, FAM8A1, SLITRK6, BTG2, NPNT, CILP, PLXNA2, PABPC4L, RB1, KLF1, PHTF2, NECAB3, YTHDF3, SEMA6D, LIX1, RDH14, MCOLN2, NECAB1, CNPY1, TNFRSF1B, PBX3, MIP, OSBPL3, UBXN2B, RAB27B, TMEFF1, NEXMIF, NDRG3, SPAG9, TGM5, ZNF784, FCRL1, TMEM237, FAM133B, CEP63, MMP14, BEGAIN, ZDHHC6, TMEM132D, FLVCR1, USP33, TIA1, GNG12, RAB34, USP27X, PPP3CB, GAP43, XPNPEP3, BAZ2B, CMTR1, ELAVL1, ZNF711, RELL1, USP53, PLAGL2, CLDN11, NEUROD4, ADCY2, BOD1L1, GRIA2, SERPINE1, SLC32A1, SLC24A4, DPF3, DDX4, RBBP5, PRP4K, TXLNG, C21orf91, SNTN, COL4A3, G2E3, SEL1L, CYFIP2, SPIRE1, SLC38A9, CHD2, ENTPD7, TCIM, ILF3, DOCK9, SP3, HK2, SF3B3, FBXO45, NCEH1, SPRYD4, C9orf40, OSBP, PNPLA6, C19orf38, CUX1, LFNG, SNX13, SLC34A1, SELENOT, RTKN2, MED1, MTCL1, ALDH5A1, ATP6V1A, TIAM1, CERS6, GNAI3, KHDRBS1, RAB1A, PNRC1, ARL6IP1, MRAP2, SYT3, RBBP9, ABL2, PTPRO, XPO7, H3-3A, WNK3, PHACTR2, RUNDC3B, ANKS1B, BRCA1, HIPK2, GRK3, ZNF275, REEP3, TOMM40, DNAJC14, ZNF512, DCUN1D5, ACTR1A, GFRA1, TGFA, TMTC3, VMA21, LIN9, JAG2, ATF3, COL19A1, ERRFI1, CCT6A, GTF2H1, RBM25, CTNND2, ST6GAL2, PDIA6, PURB, IQSEC2, LRRC8C, AKAP9, TOR1AIP2, ATP6AP2, ADAM12, DUSP1, MTPN, THEMIS2, EIF4A2, ZBTB8A, CHST7, KIAA1210, SMARCA1, DSPP, LRRC4, ESR1, CHCHD10, SV2B, ZNF526, GPM6B, PFN2, YOD1, CPM, PHF12, DFFB, SLITRK3, SMIM15, LYST, PNISR, SMC6, TMEM33, HMGA1, TSLIG3A, RFX7, PCDH20, PSD2, NDC1, HNRNPA2B1, NCOR1, TMEM50B, PPP2R5B, TLK1, ACTN4, UVRAG, PALLD, IGFBP5, NR6A1, DSC3, SCAF11, DYNLT5, TGOLN2, ARHGAP39, SDHB, SYNJ2, SAMD8, PLPPR5, MINAR1, BCAP29, NEBL, CASZ1, DESI1, MIX23, NPLOC4, GOLGA7B, ATG5, NSD2, KLHL42, UPP2, PIK3C2A, MIPOL1, MAP3K13, ADAMTS1, CAMTA1, DLGAP1, PPFIA1, VAX1, SMCR8, ZFP36L1, MITF, SLC23A2, PCGF6, KIAA0408, NT5C2, IRX2, PFKFB3, GJB1, PITPNM2, BMERB1, CNTN4, METAP2, CTTNBP2NL, NLGN3, MNT, FCHO2, NUP58, LEPR, TMEM263, ZNF343, KBTBD8, SLC8A3, EFEMP2, CRB2, HPGD, TENT5A, ANTXR1, KNSTRN, RPE, RGL1, IL6, TEAD1, RLIM, RAP1B, TNKS2, PTGR3, ZFAND5, CSNK2A1, TMEM121, VANGL2, INO80, PWWP2A, BPTF, IRAG1, NEFL, KIF5B, MDM4, FRAT2, CBX6, SRSF3, TGFBR1, CACNG2, SLC39A10, PACRG, PDIA3, NRG1, NPAS3, MICAL3, NAALADL2, FMNL2, SOX6, CLDN10, KCNH7, BICRA, PGAM1, ANAPC16, SPOP, SLC37A3, ACTR8, SEPHS2, ARID1B, SALL1, RPS6KA3, KAZN, KCTD5, RAB6B, RANBP10, EIF2S1, FAM177A1, HMGCR, TOB2, SEPSECS, SSTR3, METTL4, TLN1, DNA2, HSPB8, PALM2AKAP2, SENP5, SMAD2, ST8SIA4, ESRRG, STX2, REV1, HERPUD2, REST, U2SURP, EEPD1, C2orf69, DCLK1, FGF1, GABRB2, TMEM245, PDZD7, UBN1, TACC1, ZBTB41, ANKRD49, AKAP1, BIN2, AXL, ANKS1A, DAB2, CDK6, GOLT1B, TSPAN18, MAN2A1, INPP5E, AKAP6, UNKL, ZCCHC2, MAP3K2, UBE2W, SETD9, COXFA4, INSIG1, TMEM108, CREBL2, C10orf88, IRX5, CPD, JMY, BRINP3, UBN2, USP3, LGI1, RNF44, RAC1, SLC1A2, UBE4B, UBE2A, UBE2E3, GCNT2, HYCC2, NR1D2, ARPP19, RAB11A, TMEM229A, PPP6C, ZDBF2, MEDAG, NIPBL, GNB2, CLMB, TSPAN9, SMARCAD1, ZC3H18, ASPN, TMEM68, VPS4B, DIDO1, SOX1, STYX, CD2AP, HELZ, FBXO30, AHDC1, APBB2, ERMP1, ZDHHC7, MIER1, NCOR2, WRNIP1, BCL9, SRSF11, BMPR2, ARID5B, THAP9, MID1, RCOR3, MAP2K7, MYCN, ANK3, PDS5B, SEMA3E, REPS2, MARK1, JMJD1C, SLC39A11, MSI2, MLLT10, MEIOC, SYPL2, MTDH, SIX4, STEAP4, UBR4, ZNF804A, NKX2-4, TP53INP1, KIAA2013, FAT4, CDC14A, UBE2K, FGFR1, HSPA4L, CAST, LURAP1L, CAMK1, DNMT3A, TCF4, TNFSF14, MXD1, MBD2, KIF16B, TNKS, FEM1C, GOLGA4, ANKRD44, DNMT1, NRIP1, KSR2, SYT11, TRAF3, UBAP1, NSD1, KCNQ3, OLFM3, ZBTB39, TMEM121B, ENAH, OCM, STMN1, TRAPPC8, LIMS1, CLMP, TRPC3, UBTD2, TRAPPC6B, FNBP1L, CHORDC1, TMEM184A, GLDN, SNN, AKAP7, NKX2-3, RAP2A, DNAJB6, RXRB, GLCCI1, NIPAL4, PRKAA2, RAB23, GALNT3, MRAS, HAS2, AGGF1, EIF4E, ARB2A, HEPHL1, UBE2D1, LEPROTL1, DCUN1D4, ARFGEF3, KPNA4, JAKMIP3, KLHL18, LRRC57, GEM, TLL1, TFB1M, KY, YWHAG, TRIM13, XK, RBFOX2, KLF2, CCKBR, S1PR1, CDK14, CELF1, HGF, MDGA1, KPNA6, ANKRD28, BCR, CCDC43, COPS3, EIF5B, HP1BP3, TNPO3, NAA15, DDX6, NEFM, CASK, CRACD, UNC5D, SLC60A2, AP1S3, CUL3, PBRM1, HNRNPF, DPP10, MYLK3, EDEM1, EPHA3, AHNAK, GABPA, CEMIP2, NPY1R, POGLUT3, ADK, RIMKLB, DUSP6, DHX15, HPS4, PIK3AP1, PLCL1, SPEF2, ELAC2, CELSR3, FRY, RLF, POU2F1, ITPRID2, QSER1, TRIM2, ACVR1C, SH3KBP1, ETNK1, EDC4, TFEC, HTR1F, MDH1, PCDH9, CBLL1, DSTN, SLC25A32, ZMAT1, SRP19, GAB1, UBA6, BFAR, TOMM20, SGCD, EML2, IRF4, AGO1, CHIC1, ABCC1, B3GNT5, RNF4, NEU1, SULT4A1, CDCA7L, TBX15, ZMYND11, SNTB2, GLI3, RETREG1, LOXL2, ENY2, ASPH, RNF138, SYT4, RNF141, CLIP4, ABHD17C, GPSM1, RBM24, NR5A1, CELF3, JADE1, RBMS3, ARRDC3, HOXC4, RYR3, SIRAL2, BID, KCTD18, PKP4, HDAC2, SLC19A2, PMAIP1, CCNT2, USP32, PNRC2, NRK, PPP1R3F, SZRD1, TEX14, PARP8, CTNND1, SNAP91, TOB1, SLC9A8, POLD3, PCGF3, TYRO3, EPHB1, CD69, PAWR, PDZD2, DENND1B, NSMAF, DENND11, CILK1, ZNF148, FOXF1, TMPPE, NFYA, CLCC1, APPL1, LRRC8B, PABPC1L2B, PDE7A, HIPK3, GNE, TGIF1, SLC30A4, CISD1, AAK1, LPGAT1, HYCC1, DDX3Y, PEG10, VPS13C, OVOL2, ZBTB38, IRS2, BPNT2, ZDHHC15, ZNF32, RIMKLA, SCAF8, COTL1, SON, FUT9, RNF11, MAK, HDGFL3, SNAPIN, SUB1, HTRA3, TNS3, SCN5A, HSPA5, DNAJC6, BNC2, KDM3A, PRIMA1, HSPA8, TEK, RAB21, TCF21, SLC1A1, TRERF1, ATXN3, LMTK1, CHST3, PRPF40A, MED12L, CYBRD1, KDM1B, MYRIP, TBL1X, ZDHHC21, TTC7A, SATB2, BCL2L11, TULP4, SSR1, KDM4C, LIMD2, ADM, NSL1, CLCN5, RAB3B, TMEM184B, VPS54, WARS1, UBE2D2, PTPN18, MRE11, GRIN2A, DBT, CUL5, RBPMS2, ZBTB7A, MAGI1, GOLGA3, MTMR2, FZD3, OSBPL11, ZNF654, FCAMR, RHOBTB1, C2orf68, USP37, TNC, SH3TC2, FGD3, BCAT2, SLC7A14, PRELID1, CCDC28A, STAU2, PLEKHH2, DPP8, MTMR10, MPLKIP, RBFOX1, GCNT1, LACTB, GNB1, THAP3, TOX, CYTH3, TMEM135, ANO4, GSR, ZNF583, GALK2, RPS6KA2, MAB21L1, PIM1, NFAT5, IGF1, ZZEF1, MAT2B, C5orf22, AFF1, EFR3A, ERLIN1, HIGD1A, C11orf58, DUSP9, HSPA13, FSTL4, FGD4, CTH, GABPB1, FNDC3B, PDE10A, ZHX1, GRHL2, CYYR1, RAB14, BRMS1L, IDE, PEX13, CYB561D1, POLH, SLC35F5, ZNF274, CDC34, DENND4A, CDR2L, GRHL1, RHOU, GMDS, CCDC198, EN2, NEURL1B, SUV39H1, CLASP2, WWC2, ZMYM2, FGD6, PRKRIP1, MS4A2, BCLAF3, USP28, LRATD1, ST3GAL6, TOMM20L, RTN1, RAB5IF, PON1, PTER, RAD17, PCDH7, LIMCH1, AFF4, KIF13B, SLC25A36, SPHKAP, CHN1, PAN3, DESI2, CCNJ, TTPA, RPS6KB1, ATG14, DIP2B, FNDC5, EFNB1, FLRT3, ANGPTL2, TGM2, FAHD1, DNAJA2, ZNF770, NUDT21, TMC7, SERAC1, TAF12, MAFB, TMX3, KRAS, BAG5, SLC17A6, TRPS1, POGLUT1, IL6ST, SMARCA5, DYNLT3, SCAF4, MSRB3, STRN, ZEB2, CALML4, BRWD3, FAM168B, RAB39B, SPRY1, PTPRK, KRT80, RPIA, MORN4, WIPF2, ITGAV, THAP2, LHFPL6, LIN28A, NXPE3, RAB29, COL1A2, SGCB, ZNF451, ZCCHC3, PRKD3, TRUB1, RIMS1, SCNM1, APLP2, VCAN, CRISPLD1, DUSP3, PRTG, TIMCC, ZNF460, BRWD1, CCDC71, PRR5L, IFNG, RAP2C, RBM47, SLC25A12, ULK2, LSAMP, CBFA2T2, FBXO11, MEF2C, NRP1, MYO3A, RUFY3, DIS3L2, KIF11, RIPOR1, ZNF182, P2RY14, COG2, SHOX2, TANC2, EZH2, TET2, P2RY10, STRADB, DLL1, FNDC9, EPG5, SLC44A3, ELOC, ATP10A, RPL15, TET3, TM2D2, ALKBH5, USP4, PDHX, SERP1, RAPH1, STK39, MTX3, YTHDC2, GRIA4, TMED7, ADGRF5, RGS4, CKAP4, PCDH11X, BCL11A, RNF6, BOD1, UBE2G1, ATP11A, BAHCC1, ARID2, MNX1, DPH6, ZMYND8, B4GALT6, PRKAA1, SRP72, ZNF621, OPA3, HIF1AN, GRB2, PHF6, CHAC1, RAI14, SLC22A23, ETF1, TAL1, MED13, SYNRG, UBE2O, LRP8, BCL11B, CYTH1, PCLO, NECAP1, SERP2, SLC4A10, THRB, OPCML, SESTD1, TRIM9, RIPK1, TANK
